Paper: PMC9393626
Source: Rummagene, which extracts columns of genes from supplementary tables. Genes are given as human symbols even where the study used another organism, and not in the table's order.

Column: fphar-13-917544.nxml--Gene_name
Caption: 1.5 or <0.67 and p < 0.05. In conclusion, a total of 92 DEGs (**Table 3**)  92 DEGs of WSYR. Including 22 gusuibu DEGs, 26 RoucongrongDEGs and 54 yinyanghuo DEGsNCK1IGFBP7CXCL1WASF1RASA1TP53NR1H2VCAM1CALM1ARNTPPARGNR4A2IL6RSGK1ATMYWHAHCYP4V2ROCK1F5IL23 AFOXO4CYP2S1ITGB2HDAC1SOCS5PAK3LAMC1FOSPPARGC1AAKT2MMP7JUNBPTK2SFN
Genes (25): SREBF1 INSR PTGS2 NFE2L2 TNF TGFB1 CYP1A1 PLAU AHR CYP1B1 GSTP1 PGR IL6 ADRB1 NR3C1 APOB AKT1 IFNG NOS3 ADRB2 GSTM1 CAT ESR1 CYP19A1 PON1

Column: fphar-13-917544.nxml--UniProt_ID
Genes (25): PTPN1 ADRB2 NOS3 IGF2 PLAU PON1 PTGS2 GSTM1 CCL2 TNF TGFB1 SPP1 AR PGR CHEK2 AKT1 INSR IL6 VEGFA IL10 PARP1 NFE2L2 E2F1 HSF1 TP53

Column: fphar-13-917544.nxml--Gene_name_2
Genes (22): CHEK2 IFNG NOS3 PDE3A PTGS2 MMP2 ESR2 HSPB1 BIRC5 IL1A AHR ESR1 AKT1 GSTP1 IL10 ADRB2 NFE2L2 TGFB1 AR IL1B INSR PARP1

Column: fphar-13-917544.nxml--Gene_symbol
Genes (31): THRB EREG BMF CAV2 PLCG1 VCAN PIK3R1 TXNIP MED1 STAT3 PIM1 HMOX1 SHC2 KDR TNFRSF1A CYP26C1 GNAI1 PPP2CA POMC GNGT2 SOD2 THEM4 MTARC1 PTK2B ARNT F5 EGFR HRAS SUMO2 CYP4V2 KAT2B

Column: fphar-13-917544.nxml--Gene_symbol_1
Genes (34): EGF STAT1 CXCL8 ESR2 BCL6 IL6 HSP90B1 MMP7 ITGAV BAD BCL2L1 CAV1 CXCL2 CDKN1A VCAN HMOX1 FOXO4 NR2C2 CTNND1 EREG TYK2 SDC2 SIRT3 CYBA FN1 HSPA8 LCN2 TXN TP53BP2 PIAS1 CDKN2A IL1R1 IL18 GNG3

Column: fphar-13-917544.nxml--Gene_symbol_2
Genes (33): SGK1 CXCL1 AKT2 PPARG ITGB2 CYP2S1 SOCS5 HDAC1 WASF1 TP53 ATM VCAM1 ARNT FOXO4 F5 NR1H2 SFN YWHAH PPARGC1A PTK2 CYP4V2 JUNB PAK3 IGFBP7 RASA1 FOS MMP7 LAMC1 NCK1 ROCK1 CALM1 IL6R NR4A2

Column: DataSheet1.xlsx-S2-TABLE_S2_Potential_targets_of_Gusuibu_110_Roucongrong_90_and_Yinyanghuo_111_from_TCMSP
Caption: Click here for additional data file
Genes (56): CHRM3 ADRA1A AKR1C1 CHRNA2 CYP3A4 CYP1A2 PLAU APOB TNF ADRB2 CHRNA7 AHSA1 CA2 INSR GSTM1 MAPK1 PTGS2 CASP7 ALOX5 NR3C1 BCL2L1 ESR1 IL6 ADIPOQ GSTP1 PON1 CYP1B1 PGR ACHE CASP8 NFE2L2 HMOX1 CES1 AHR SOD1 CYP1A1 CHRM2 CAT ABAT IFNG NOS2 ADCY2 CYP19A1 GSTM2 AKT1 DIO1 SREBF1 CDK1 NOS3 BAD NQO1 ADRA1B ADRB1 TGFB1 BCL2 AKR1B1

Column: DataSheet1.xlsx-S2-Unnamed_1
Caption: Click here for additional data file
Genes (53): ICAM1 SCN5A PSMD3 GSK3B GSR SOAT2 NR1I3 SOAT1 PRKCA MCL1 PIM1 GOT1 KCNH2 SLC6A3 TOP2A PLB1 PPARA SELE DPP4 UGT1A1 PRKACA XDH LTA4H ABCC1 PPP3CA NCOA1 STAT1 HMGCR PRSS1 GABRA1 LDLR AKR1C3 MAP2 IKBKB PPARG PTGS1 THRB MMP1 MAPK8 SLPI HSP90AA1 NR3C2 F7 NR1I2 ERBB2 RELA PPARGC1A FASN MAPK3 MTTP SLC2A4 PCNA VCAM1

Column: DataSheet1.xlsx-S2-Unnamed_2
Caption: Click here for additional data file
Genes (56): E2F1 PGR CTSD AHSA1 GABRA2 CHEK2 CHRNA2 PON1 IL6 PIK3CG ACACA CHRM4 GSTM2 CHRNA7 SPP1 IL10 NPEPPS GABRA1 TGFB1 PTGS2 PTPN1 ADRB2 PLAU IGF2 F7 AKT1 E2F2 PARP1 ERBB2 AR CHRM1 RUNX2 CALM1 GABRA5 INSR CCNB1 DIO1 ACP3 CDKN2A NFE2L2 CHRM2 CD40LG AKR1B1 ACHE GSTM1 TNF ADRA1B CLDN4 NOS3 ERBB3 ADRA1A HSF1 CAV1 CASP8 GABRA3 CHRM3

Column: DataSheet1.xlsx-S2-Unnamed_3
Caption: Click here for additional data file
Genes (34): RXRG PRKCB CXCL10 PRKCA RAF1 KCNH2 MMP1 ABCG2 SCN5A RASSF1 PCOLCE KCNMA1 HTR2A DCAF5 XDH PRKACA OPRM1 CXCL2 NKX3-1 JUN PPARGC1A NCOA2 HK2 POR PLAT IRF1 HSP90AA1 SULT1E1 PTGS1 PSMD3 SLC6A4 IGFBP3 THBD PRSS1

Column: DataSheet1.xlsx-S2-Unnamed_4
Caption: Click here for additional data file
Genes (56): SLC6A4 INSR AHR HSPB1 SLC6A3 DUOX2 PTGS1 PPARGC1A KDR NOS3 RAF1 NCOA2 DCAF5 ADRB2 PTGS2 GSTP1 CXCL11 STAT1 ABCG2 NR1I3 RELA IL1A AHSA1 ESR1 PDE3A CCL2 NOS2 NCF1 IL10 TOP2A MAPK14 SLC2A4 VCAM1 AR TGFB1 HIF1A PTGER3 ESR2 RXRA RB1 HERC5 CHEK2 AKT1 NPEPPS TP53 NFE2L2 MMP2 PARP1 HMOX1 IFNG XDH VEGFA IL1B SELE BIRC5 SCN5A

Column: DataSheet1.xlsx-S2-Unnamed_5
Caption: Click here for additional data file
Genes (55): PPARD THRB MAOB CHRM5 PRKCB CHRM1 CLDN4 PRKCA MYC PPARA KCNMA1 GRIA2 PIM1 PRKACA CCNA2 ACHE F3 CYP3A4 MPO ICAM1 ELK1 RUNX1T1 DPP4 PRSS1 KCNH2 GSK3B ADRA1D ERBB2 CAV1 HSPA5 EGFR PCOLCE ALOX5 F10 POR CHRM3 CDK1 JUN GJA1 CXCL8 COL3A1 CALM1 HSP90AA1 PPARG CXCL2 F7 CHEK1 GABRA2 ODC1 GABRA1 ADRA1B CYP1A2 GABRA6 NQO1 ACACA

Column: DataSheet1.xlsx-S3-TABLE_S3_642_infertility_related_targets_including_246_from_OMIM_448_from_NCBI-Gene_and_124_from_DisGeNET
Caption: Click here for additional data file
Genes (107): APOA1 BUB1 RSPH3 CEP19 ADRB1 STUB1 BCL6 DMD PARP1 FAS BNC1 FCGR2A CYP1A1 POU1F1 DNAAF2 RNF216 ODAD4 DUSP6 HLA-DQB1 DNAI1 DNAL1 DNAAF19 GAS2L2 STK36 DNAAF1 HSD17B3 ETV5 DNAAF4 APOE TTC19 CDC25A CDH23 KLK3 CFAP298 PLIN1 COMT FASLG ODAD3 ZMPSTE24 OFD1 PTGER2 BDNF ALOX15 ANXA2 AMH CYP1B1 HESX1 FCGR3A DRC2 DNAAF6 NANOS1 OTX2 DNMT1 GLI2 APEX1 CAT FOXL2 BGLAP FGFR1 AXL ALDH3A2 DNAAF5 CYP2B6 BMP4 DRC4 DRC1 ADRB2 CTLA4 EHMT2 CYP21A2 BIRC5 DEFB1 ADA E2F1 DHH DNAI2 EPHX1 BMAL1 CDH1 RPGR RSPH9 NAT2 DRD2 NME8 BMPR1B CCND1 EPHX2 LRRC56 SHROOM2 EGR4 BAK1 F5 RSPH4A SOX3 AKT1 DNMT3A AHR BRCA1 CST3 AMHR2 BGN ODAD2 ZMYND10 USP8 HYDIN LHX4 HJV

Column: DataSheet1.xlsx-S3-Unnamed_2
Caption: Click here for additional data file
Genes (107): PDIA3 GAPDH ODF1 MMP2 RAG1 MTHFR HFE ANOS1 MT-ND4 PTGS2 MTR MT-CO3 GNRH1 HOXA11 PON1 PON2 HSPA1L ITGA2 IL11 PAEP MUC1 ITGA1 LIF PDHA2 MSMB MAGEB4 MSH5 PRL KISS1 PLAU ITGA6 MDM2 NCAM1 ODF2 OR1D2 MBL2 SERPINA5 PDZK1 FMR1 PTGDS ITGB3 GDNF HSPA1B IL1B MTRR IFNG MFGE8 LIG4 IL17A GSTT1 PDCD1 GSTP1 GPX4 GPR143 HRG HSPD1 ITGAV HLA-G MUC4 GPX3 ITGB1 HSPB1 IGF2 H2AX IGF2R IL18 INHA IL10 MSH3 IL1R1 PTPN1 MTHFD1 IL6R IL1RN OGG1 INS NOS3 INHBB HMGB1 IL6 GNRHR ABCB1 GAMT NPHP1 LIPE ITGA5 IGF1 NFE2L2 SERPINE1 MMP9 OXT GPX1 KITLG GHSR NFKB1 KCNQ1 ITGA4 PCSK5 LIFR GK OXTR HABP2 HSP90AB1 INSR ING2 HSD17B1 PEPD

Column: DataSheet1.xlsx-S3-Unnamed_4
Caption: Click here for additional data file
Genes (106): RABL2A TARDBP STAT3 USF1 CLOCK TACR3 PARK7 TLR2 TNP1 GNLY UCN XPC HS6ST1 SRA1 RBMXL2 CCL2 FLRT3 TF CDYL PELP1 DDX25 PCLAF TLR4 IL1RAPL1 GTF2A1L SLC6A14 SOD2 YBX3 TAC1 TGFB2 TTLL5 TNP2 TAC3 TP53 SPA17 MLH3 CACNA1H DKKL1 YBX2 TFF3 SLC6A8 SHBG VHL SOX11 GHRL FGF17 TBL1X ADAMTS1 BAG6 PUM2 VDAC2 DNMT3L IL17RD CRISP2 TSPY1 TINF2 TSPYL1 PLAC1 FOXP3 TNF REC8 TAF7L TGFB3 DROSHA TSSK2 XRCC2 SEMG1 SEMG2 VCY OAZ3 DAZAP1 PIWIL2 TBPL1 KDM5D SEMA3A TGFB1 ADAMTS5 DPF3 TNFSF10 SLC22A5 SLC19A1 TIMP1 GREM1 MORC1 DICER1 SEMA3E SIRT1 NSMF TNFSF13B SLC1A1 ACTL7A SPP1 NCR1 CALCRL CACNA1G TYK2 TAF1 PRY KIF2C CCL5 CDY2A XRCC1 UCHL3 RBMY1A1 GANAB TIMP2

Column: DataSheet1.xlsx-S3-Unnamed_6
Caption: Click here for additional data file
Genes (107): BSG P2RX1 FBXO43 FOXI1 SREBF1 CLPP DNAH8 ZBTB16 WBP2NL ZEB1 PYGO2 BCL2L2 IRS2 H2BW1 SMCP SPACA1 PDPK1 TXNDC2 PDE3A LOXL4 NPAS2 AIRE RNLS MUC17 CYP11B1 GGN PROK2 ZP4 APAF1 NLRP2 WDR11 CDO1 FMN2 CDK4 CHD7 EPB41L2 EGF GSTK1 EPPIN KMT5A FATE1 DEFB126 KHDC3L KDM3A CSMD1 PCDH11Y HSFY1 POLR3B FKBP4 CAMK4 BUB1B ADAM2 DAZ3 MND1 MICA VDAC3 DAZ2 SPINK2 CPE EIF5A2 OR2W3 PLXNA1 NPR2 TUBG1 SOX9 HSF2 SNRPA1 ACE TOP3B VDR BBS2 UTY FEZF1 THRA TRPV4 EPB41 CDC14A BECN1 GNPAT SPAG16 THRB CCDC141 SPRY4 RPS4Y2 TSSK6 NSUN7 PROKR2 UAP1 SNAI2 SPATA9 AVEN ELAVL1 FCRL3 NLRP3 NTRK2 AHRR HSF1 TSSK4 CLU PLP1 EGR1 PACRG BBS1 ZFP36L2 NXF2 MRAP2 GABRB1

Column: DataSheet1.xlsx-S3-Unnamed_8
Caption: Click here for additional data file
Genes (107): CCP110 CDAN1 KATNAL1 TEKT2 MKRN3 NPAP1 CAPN10 HLA-DQA1 CCNO LATS1 TOP6BL SH3PXD2B CADM1 MPZL2 LMNA C9 SLC9C1 GSTM1 CACNA2D2 KHDRBS1 DEPDC1B DNAAF11 PICK1 ATM FIGLA RSPH1 GMCL1 CFAP300 LRGUK CFAP44 C5 CFAP43 PROP1 IL6ST SYCE1 IL1R2 SPEF2 H6PD HARS2 CFI CKMT1A GGPS1 BPY2 KL NANOS3 IFT140 IL1A PRLR MCMDC2 CFAP70 DPCD NR3C1 MARF1 PGAP1 CCDC40 ARMC2 DCAF17 NLRP5 ANKRD31 FETUB LEPR NUP107 CYP17A1 TRIP13 HERC2 PMFBP1 CATSPERE CNOT7 IL23A VEGFA CFAP65 TSGA10 SPEM1 ADGRG2 NPHP4 DNAH9 C3 BRCA2 REC114 PRND DRC7 MED15 MAP7 POMK MIF PANX1 BNC2 AK7 TTC21A CHEK2 MAGEL2 POLL BTG4 CADM4 HORMAD2 MDC1 ADAD1 DNAH5 TRO BRDT GBA2 TLE6 UTP14C ODAD1 NLRP1 TEX14 GMNC

Column: DataSheet1.xlsx-S3-Unnamed_10
Caption: Click here for additional data file
Genes (107): PATL2 DNAH17 DPY19L2 SPO11 PLCZ1 SPATA16 AR AURKC WEE2 TTC29 DNAAF3 ZP1 ASIP SRY MNS1 RABL2B CD9 SOX8 SEPTIN12 MOV10L1 LEFTY2 SPAG4 FSHB SPAG6 CGB3 CCDC39 KATNB1 BOLL XPA KLHL10 GDF9 HSPA2 NT5C1B CGA CATSPER2 APOB SLC26A8 NR0B1 NDN SNRPN DNAJB13 DAZL FANCM DAZ4 MCIDAS CFTR PRM1 BMP15 ESR2 DDX3Y FSIP2 SGO2 LEP CATSPER1 ERCC2 CREM SPAG1 USP26 LHCGR TP73 DAZ1 PIWIL1 POLG DMXL2 DMC1 STRC PADI6 CLGN CDY1 MEI1 MEIOB LHB ESR1 UBE2B NR5A1 FGF8 SUN5 DMRT1 PRDM9 FKBP6 DNAH1 SGK1 FSHR SPAG8 ZP2 CYP19A1 PGR SCARB1 TBC1D20 HOXA10 FOXO3 TUBB8 QRICH2 ZP3 USP9Y NLRP7 CSTF2T KISS1R CLCN2 SYCP2 DNAH11 DCXR TEX11 CFAP251 SOHLH1 INSL3 PRM2

Column: DataSheet1.xlsx-S4-A-Unnamed_1
Caption: Click here for additional data file
Genes (18): IL1B PTGS2 NR3C1 MMP2 CCL2 AKT1 NOS3 IL1A TNF AR CYP1A1 IL10 IFNG VEGFA AHR ESR1 TP53 IL6

Column: DataSheet1.xlsx-S4-A-Unnamed_7
Caption: Click here for additional data file
Genes (17): TGFB1 BIRC5 CAT CYP1B1 PARP1 CHEK2 INSR E2F1 HSPB1 PGR PTPN1 ESR2 GSTP1 IGF2 CYP19A1 GSTM1 SPP1

Column: DataSheet1.xlsx-S4-B-Unnamed_1
Caption: Click here for additional data file
Genes (12): PGR AR AHR NR3C1 MMP2 ESR1 CYP19A1 HSPB1 CYP1B1 NOS3 ESR2 AKT1

Column: DataSheet1.xlsx-S4-C-Unnamed_1
Caption: Click here for additional data file
Genes (16): IL10 TNF PTGS2 BIRC5 PON1 VEGFA IL1B IL6 CYP1A1 IL1A AKT1 MMP2 CYP1B1 CCL2 TP53 TGFB1

Column: DataSheet1.xlsx-S5-A-Unnamed_1
Caption: Click here for additional data file
Genes (43): POMC HRAS GNAI1 AKT2 CXCL8 MED1 NCK1 EGF PPP2CA CDKN1A PIK3R1 PPARG BCL2L1 RASA1 SDC2 KDR CXCL1 STAT1 TP53 SUMO2 PTK2 IGFBP7 PIAS1 CTNND1 IL6 PLCG1 TYK2 ITGAV BCL6 STAT3 EGFR VCAM1 CDKN2A CXCL2 GNG3 FN1 ITGB2 PTK2B HDAC1 F5 LAMC1 GNGT2 FOS

Column: DataSheet1.xlsx-S5-A-Unnamed_7
Caption: Click here for additional data file
Genes (43): JUNB IL18 HMOX1 EREG CAV1 BAD YWHAH SFN FOXO4 GADD45A VCAN ESR2 SHC2 KAT2B SOD2 BMF MMP7 IL1R1 PIM1 TXNIP PPARGC1A CAV2 SIRT3 TNFRSF1A TXN NR4A2 THRB PAK3 SOCS5 WASF1 IL6R NR2C2 LCN2 CYBA THEM4 HSP90B1 NR1H2 ATM TP53BP2 ARNT ROCK1 HSPA8 IL23A

Column: DataSheet1.xlsx-S5-B-Unnamed_1
Caption: Click here for additional data file
Genes (19): MMP7 FOS PTK2 CAV1 GNGT2 EGF PIK3R1 CALM1 KAT2B HDAC1 EGFR HRAS MED1 EREG GNAI1 GNG3 ESR2 CAV2 AKT2

Column: DataSheet1.xlsx-S5-C-Unnamed_1
Caption: Click here for additional data file
Genes (18): IL6R BCL2L1 TP53 FN1 IL23A TNFRSF1A HRAS CXCL1 STAT1 STAT3 CDKN1A IL18 HMOX1 FOS PIK3R1 VCAM1 IL6 CXCL2

Column: DataSheet1.xlsx-S5-C-Unnamed_7
Caption: Click here for additional data file
Genes (17): TYK2 PIAS1 PIM1 HSP90B1 POMC PTK2B LCN2 HSPA8 IL1R1 PPP2CA AKT2 BCL6 PLCG1 ITGB2 JUNB SOCS5 SOD2
